Paper: PMC6936658
Gene lists read by software from the paper's tables and supplementary files (Rummagene). Names were converted to human gene symbols, whatever the organism studied; row order is not kept.

Column: 97320630015799.nxml--Genes
Caption: and 20 down regulated genes and filtered them for Gene Enrichment Analysis, Pathway Analysis (**Table 1**)  Genes and pathways related to oncological study for various molecular and biochemical functionsFABP4;SORBS1;PLIN1FABP4;PLIN1ABCA8CAV2;CAV1LEPID4CRYABCAV1,FABP4,FMO2,G0S2,MAOB,PCK1,PLIN1,RBP4CLDN11SORBS1
Genes (6): ID4, SORBS1, CLDN11, LEP, ABCA8, CRYAB
